Paper: PMC11341823 (part 2 of 3)
Gene lists read by software from the paper's tables and supplementary files (Rummagene). Names were converted to human gene symbols, whatever the organism studied; row order is not kept.

Column: 41419_2024_7011_MOESM5_ESM.xlsx-MCF7_bivalent_mesenchymal_genes-Bivalent_mesenchymal_genes_in_MCF-7_cell_line_F_S1A
Genes (44): ALCAM ALK BMI1 BMP4 BMP6 BMP7 BMPR1B CALD1 CDH1 CDH2 CITED1 CXCR4 DLX3 DLX5 EPCAM ESR1 ESRP1 EYA1 FGF13 FGF9 FLT1 FN1 FOXC1 FRAS1 GDNF GJA1 GLI1 HAS2 HOXD11 KIT NCAM1 NEUROG3 NGFR PDGFRA PGR PRRX1 PTHLH SNAI1 SNAI2 SOX5 TNC TWIST1 WIF1 WNT7B

Column: 41419_2024_7011_MOESM5_ESM.xlsx-MCF7_EZH2i_responsive_genes-Genes_deregulated_in_MCF-7_cell_line_after_the_treatment_with_EZH2i_for_12_days_F_1F
Genes (93): ABCA12 ABCB4 ADCY1 AGR2 AGR3 ANXA6 ARHGAP24 B3GALT5 BMPER BRINP2 C9orf152 CA2 CD44 COL21A1 CREB3L1 CRISP3 DACH1 DEGS2 DIO1 DLG2 ELAPOR1 ELOVL2 FAXDC2 FCGR2B FZD4 GALNT4 GLCCI1 GNA14 GREB1 HACD4 HEY2 IGSF1 ITGAL ITIH2 ITIH6 JAK2 KLK11 KLK12 LONRF2 LYZL2 MAT1A MBOAT1 MGAT3 MSMB MTURN MUC5B MYBL1 NBPF4 NBPF6 NEURL1 NEXMIF NR5A2 NXPH3 PABPC4L PGR POTEI PRLR PTPRN2 RAET1E RAMP3 RBM24 RERG RLN1 RLN2 RUMY2 S1PR5 SCARA5 SDK2 SERPINA5 SFXN2 SGK1 SGK3 SIM1 SLC14A1 SLC1A2 SLC39A6 SLC4A10 SLC6A14 SSTR5 ST8SIA6 STARD8 SYTL4 TENT5C THRSP TIFA TMEM26 TRPC6 VAV3 VXN XBP1 XKRX ZDHHC22 ZEB1

Column: 41419_2024_7011_MOESM5_ESM.xlsx-MCF7_EZH2i_responsive_genes-Unnamed_2
Genes (567): A2M AARD AASS ABCA4 ACADL ACE2 ACHE ACOXL ACSL4 ACSM6 ACTBL2 ADA ADAMTS1 ADAMTS16 ADAMTS18 ADAMTS6 ADAMTS7 ADCY5 ADGRG2 ADGRL2 ADM AHNAK2 AHRR AKR1B10 AKT3 ALDH1A1 ALDH1A3 ALOX5 ALPP AMER2 ANGPTL4 ANK2 ANKDD1A ANKFN1 ANKRD1 ANO5 ANOS1 ANTXR2 APLF AQP3 AREG ARHGAP26 ARHGAP6 ARID5A ASCL1 ATG9B ATP10D AUTS2 BAMBI BCAT1 BCL2 BDKRB2 BEAN1 BEND6 BHLHE40 BMF BMP2 BPIFB1 BTC C1orf116 C8orf48 CACNA2D1 CACNG6 CADM2 CALD1 CAMK1D CARD6 CASP14 CBLN2 CD36 CDC42EP3 CDH10 CDH11 CDH12 CDH19 CDH2 CDH9 CDKN2B CEACAM1 CHCHD10 CHN2 CHRD CHSY3 CLCF1 CLDN1 CLIP4 CMPK2 CMTM3 CNN2 CNR1 CNTN5 CNTN6 CNTNAP2 COL12A1 COL17A1 COL20A1 COL4A5 COL4A6 COL5A1 COTL1 CP CPED1 CPNE4 CREG2 CRISPLD1 CRYBG3 CSF1 CST2 CST6 CTNND2 CTSH CXADR CXCL1 CXCL2 CXCL8 CYP1A1 CYP24A1 CYP27C1 CYP4F12 CYP4F22 DAB2 DAPP1 DBN1 DCN DHRS3 DIO2 DKK2 DLC1 DMD DMRTA1 DNAAF11 DNAH11 DNAH5 DNER DNM3 DOCK11 DOCK3 DOCK4 DOK6 DPYSL3 DRC2 DRD1 DSEL DTX4 DUSP10 DYNC1I1 EDARADD EDIL3 EDN1 EDN2 EFNA5 EHF ELF5 ELFN2 EMX1 ENC1 ENTPD3 ENTREP2 EPAS1 EPB41L3 EPGN EPHA3 EPHA4 EPHB2 EPHB6 EPYC EREG ETV1 EYA2 EYA4 F3 FABP5 FAM124A FAM135A FAM171A1 FAT1 FAT4 FBLIM1 FBN2 FBXO2 FBXW10B FGD3 FGFBP1 FHL2 FJX1 FOLH1 FOSL1 FOXD2 FOXI1 FOXP2 FPR3 FSCN1 FSD1 FST FSTL3 FSTL4 FURIN FXYD5 FYB1 FYB2 FYN GABBR2 GABRP GAL3ST4 GALNT13 GALNT14 GARIN4 GATM GBP1 GDPD5 GJA1 GLP2R GLRB GLYATL2 GNAI1 GOLM1 GPM6B GPNMB GPRIN3 GRHL3 GRIA2 GRIN2D GSTM1 GSTM2 GSTM4 GUCY1A1 GUCY1A2 GUCY1B1 HCAR2 HDAC9 HGF HLA-B HLA-DQA1 HLA-DQB1 HS3ST5 HS6ST2 HTR1E HYAL4 HYCC1 IER3 IFFO2 IFI16 IFI44 IFI44L IFIT1 IFIT3 IFNE IGFBP3 IGFL1 IL6 INKA1 INSYN1 IQCJ-SCHIP1 IRF1 IRF8 ITGA1 ITGAM ITGB6 ITGBL1 ITM2C IVL JAKMIP2 JAZF1 JPH2 JUNB KCND2 KCNG1 KCNH3 KCNK15 KCNK2 KHDRBS3 KIAA1549L KIF5C KLHDC7B KREMEN2 KRT16 KRT4 KRT6A KRT7 KRT81 KRT83 KRT86 L1CAM LAMB1 LAMB3 LAPTM5 LCP1 LGI2 LHFPL6 LIF LIMCH1 LINGO1 LIPG LOXL2 LPAR1 LRATD1 LRFN5 LRP12 LRP1B LRRC73 LRRIQ1 LRRTM3 LUM LUZP2 MAB21L4 MAF MAK MALRD1 MAP7D2 MAPK4 MARCKS MARK1 MCTP2 MDFIC MEF2C MID1 MITF MME MMP11 MMP13 MMP16 MOB3B MORN2 MSRB3 MTCL3 MUC3A MUCL1 MYOZ1 MYPN N4BP3 NALF1 NAV3 NCAM1 NCF2 NEGR1 NFIA NKAIN2 NOG NOS3 NPAS3 NPL NR2F1 NR3C1 NR3C2 NRP1 NRXN3 NT5E NTN4 NUAK2 OAF OASL ODAM OLFM3 OLFM4 OTULINL P3H2 PABPN1L PADI1 PADI2 PARM1 PCBP4 PCDH10 PCDH15 PCDH17 PCDH7 PDE1A PDE3A PDE4B PDE4D PDE8B PDGFC PEG10 PFKFB3 PHLDB2 PID1 PLA2G2A PLA2G2F PLAC8 PLAG1 PLCL2 PLEKHF1 PLS3 PLXNA2 PLXNC1 PMEPA1 POU2AF3 PPP2R2B PRICKLE1 PRKAA2 PRKCG PRKG1 PRRT4 PRSS12 PSCA PSMB9 PTCH1 PTGER3 PTGES PTGS2 PTHLH PTK7 PTN PTPRB PTPRD PTPRM PWWP3B PXDC1 PZP QPCT RADX RAI14 RAI2 RASD1 RCAN1 RCAN2 RCN1 RELB RELN RGL1 RGMA RGS2 RIMS1 RIMS4 RIPK4 RND1 RND3 RNF145 RNF180 RNF223 RNF224 ROBO2 ROR1 RSAD2 RYR2 S100A2 S100A8 S100A9 SALL4 SAMD9 SAMD9L SAT1 SATB1 SCML1 SCN5A SCN9A SECTM1 SEMA3A SEMA3E SEMA5A SEMA5B SEMA6D SEMA7A SERPINB5 SERPINE1 SERPINE2 SGCE SLC16A5 SLC18B1 SLC1A3 SLC22A4 SLC25A27 SLC26A7 SLC2A6 SLC31A2 SLC4A4 SLC9A4 SLIT3 SLPI SMARCA1 SNAI2 SNAP91 SNCG SNPH SNTB1 SORL1 SOX5 SOX9 SPAM1 SPANXC SPATA6 SPINK1 SPOCD1 SPRR1A SPRR1B SPRR3 SPTBN5 SRPX ST6GALNAC5 ST8SIA1 STAT4 STK32A STRA6 STUM STXBP6 SULT1E1 SVEP1 SYNPO SYPL2 SYT16 SYT17 TBX4 TCHHL1 TCIM TFPI2 TGFB1 TGFB2 TGM2 THBD THSD7A TIMP3 TLL1 TM4SF1 TMEM132B TMEM140 TMEM229A TMEM40 TMEM45B TMEM47 TMEM88 TMEM94 TNC TNFAIP2 TNFAIP3 TNFRSF19 TNFSF15 TNS3 TOX TP63 TRIB2 TRIM16 TRIM22 TRIM31 TRMT9B TRPC4 TRPM6 TSKU TSPAN2 TUBB2A TUBB3 TWIST1 UBE2E2 UBE2QL1 UGT1A6 UNC13D UPK1A UPK2 UPK3A UPK3B UPP1 VGLL1 VGLL3 VIM VSNL1 VWDE WDR72 WIPF1 WNT10B XAF1 ZBTB18 ZFP36L1 ZMYND15 ZNF175 ZNF365 ZNF385B ZNF521 ZNF608 ZNF827

Column: 41419_2024_7011_MOESM5_ESM.xlsx-Deregulated_genes_EZH2i_colony-Deregulated_genes_in_breast_adenocarcinoma_cell_lines_plated_at_low_density_and_treated_with_EZH2i_for_14_days_F_S1J
Genes (654): A2M AARD AASS ABCA5 ABCC4 ACP7 ACSL4 ADAMTS1 ADAMTS6 ADAMTS9 ADD3 ADGRE1 ADGRL2 ADGRV1 ADORA2A AGFG2 AKNAD1 AKR1B1 AKR1C1 AKR1C2 AKR1C3 ALPP AMPD2 ANKFN1 ANKH ANKRD35 AOC1 APOL2 ARG2 ARHGAP31 ARHGAP42 ARL4C ARL6 ARMH4 ARNT2 ASPHD2 ATF3 ATP10D ATP11C ATP13A4 ATP1B1 AVPI1 BATF2 BCL2L13 BCL6 BDNF BEND7 BEX2 BHLHE40 BIRC3 BLTP3B BMAL1 BOC BPGM BPIFA2 BRD4 BRDT BRINP3 BTC BTG1 C1GALT1 C1orf116 C2CD4A C2CD4D CA2 CACNA1E CACNA2D1 CACNB2 CALB2 CALCR CAMK2D CAPN14 CAPN2 CAPN8 CARD6 CASP4 CASS4 CAVIN1 CCDC6 CCDC71L CCDC80 CCDC82 CCDC89 CCL2 CCL26 CCN2 CCNA1 CDC42EP3 CDH16 CDK14 CEACAM1 CEACAM8 CEMIP CEP85L CFAP43 CGA CGNL1 CHAC1 CHD9 CHRD CIB4 CIMAP3 CITED1 CLCF1 CLCN4 CLDN1 CLEC2A CLEC7A CLGN CLIP2 CNNM1 CNTN3 CNTNAP4 COBLL1 COL12A1 COL14A1 COL4A3 COL4A4 COL5A3 COXFA4L3 CPE CPEB2 CREBRF CRISPLD1 CRYAB CRYBG3 CSGALNACT1 CSRNP1 CTH CTHRC1 CTNNA3 CTSZ CUZD1 CYB5A CYP24A1 CYP3A5 CYP3A7 CYP4F3 CYSTM1 DAB2 DCLK2 DDX60 DDX60L DENND2C DHRS3 DHRS7 DIO2 DLG4 DLX2 DLX3 DMD DNER DPYD DRD1 DTX3L DUSP1 DUSP2 EDARADD EDIL3 EDNRB EFNA5 EFNB3 EGFR EGLN3 EHF EIF2AK2 ELAPOR2 ELF5 ELL2 ELOVL4 ENTREP2 EPAS1 EPB41L4A EPDR1 EPGN EPHA6 EPHX4 ERBB4 ERICH5 ERN1 ETNPPL ETS2 EVA1A EYA4 F3 FAM107B FAM110B FAM133B FAM135A FAM13A FAM171A1 FBXO2 FES FGF1 FGF17 FHL1 FIGN FILIP1L FNDC3B FNIP2 FOLH1 FOS FOXN3 FRAS1 FRMD3 FRY FURIN FUT9 FYN FZD8 GABARAPL1 GAD1 GARRE1 GCOM1 GEM GHR GLCE GLP2R GLRX GLS GLYATL2 GNA14 GNAI1 GNAO1 GNE GOLM1 GPC5 GPHA2 GPLD1 GPNMB GPR158 GPR37 GPR87 GPX8 GRAMD1B GRAMD2B GREB1L GRIP1 GSPT1 GUCY1A2 GULP1 HERC3 HERC5 HERC6 HEYL HIC1 HIPK2 HIVEP2 HLA-C HLA-DQB1 HLA-F HMGN5 HMOX1 HPCAL4 HPGD HPS4 HS3ST3B1 HSD11B2 HSD17B14 HSPA2 HYCC1 ID1 ID2 IFFO2 IFI27 IFI35 IFI44 IFI44L IFI6 IFIH1 IFIT1 IFIT2 IFIT3 IFIT5 IFITM1 IFTAP IGF2BP2 IGFBP5 IGFL1 IGSF10 IL17REL IL6ST INHA INPP1 INTU IQCJ-SCHIP1 IRF1 IRF7 IRS2 ISG15 ITGA5 ITGB8 ITPR1 ITPRID2 ITPRIP ITSN2 JAM2 JDP2 KANK1 KCNK2 KCNK3 KCNMB4 KHDRBS3 KIF1A KLB KLF5 KLF7 KLHDC7B KLHL13 KLHL15 KLRG1 KRT3 KRT4 KTN1 L3MBTL3 LAMB3 LAMP3 LARP6 LDLRAD4 LGR6 LIMCH1 LPAR1 LRATD1 LRP12 LRP1B LRP2 LRRK2 LUM LVRN LXN LYST MAF MALT1 MAML2 MANBA MAOA MAP2 MAP7D2 MAPRE2 MARCHF8 MATN2 MBNL2 MCOLN1 MCTP1 MECOM MEF2A MFGE8 MINAR1 MLLT3 MMD MMP13 MOB3B MRC2 MRPS6 MTMR2 MTUS2 MUCL1 MVB12B MYH15 MYO3B MYPN MYRFL NADK2 NAP1L2 NAV2 NAV3 NEDD9 NEK9 NFKBIA NFKBIZ NHSL1 NKX3-1 NKX3-2 NLRC5 NMB NMI NMT2 NOG NPAS2 NR2F1 NR3C2 NR4A1 NR4A3 NRXN3 NTN4 NUAK1 NUPR1 NYAP1 OAS1 OAS2 OAS3 OASL ODAM OPHN1 OPTN OSMR OTUD1 OTUD7A OVGP1 PAG1 PAPSS2 PARM1 PARP12 PARP14 PARP9 PC PDE10A PDE4D PDE4DIP PDE5A PDGFC PDK3 PDK4 PDZRN3 PEG10 PFKFB2 PGM2L1 PIP4P2 PIP5K1B PKD2 PKIA PLA2G4A PLA2R1 PLAG1 PLCXD3 PLEKHF1 PLEKHM3 PLPP1 PLSCR1 PLSCR4 PLXDC2 PLXNA4 PMAIP1 PNLIPRP3 PNPLA6 PNRC1 PNRC2 POU2F3 PPARG PPARGC1A PPP1R36 PPP1R9A PPP2R2B PPP4R4 PRKAA2 PRKCE PRKD3 PRKG1 PRRG4 PRSS23 PRSS35 PTGES PTGS1 PTGS2 PTS PYGO1 QPCT RAB3IL1 RAB9B RANBP3L RASGEF1B RASGRP3 RASL11A RASSF8 RCAN1 RCN1 RERE RFTN1 RGL1 RGS2 RMDN2 RNF150 RNF152 RNF19A RNF2 ROBO1 RORA RRAGD RSAD2 RTN1 RXYLT1 S100A4 S100P SAMD9 SAMD9L SASH1 SAT1 SATB1 SCIN SCN9A SDC2 SDCBP SDCBP2 SDK2 SECTM1 SELL SEMA5A SEMA6A SEPTIN3 SERPINB13 SERPINB8 SERPINE2 SERPINI1 SESN3 SETDB2 SFTPA2 SGK1 SGPP2 SH2D4A SH3KBP1 SH3PXD2A SHC4 SHFL SHLD1 SIK1 SLAIN1 SLC14A1 SLC14A2 SLC17A7 SLC22A15 SLC2A12 SLC2A13 SLC2A6 SLC30A4 SLC38A11 SLC44A1 SLC5A3 SLC6A12 SLC7A11 SLC7A8 SLC9A2 SLC9A4 SLC9B2 SLCO4A1 SLFN5 SLIT2 SLITRK6 SLPI SMCO4 SMPD3 SNN SNX25 SNX27 SOAT1 SOX6 SOX9 SP100 SPART SPINK13 SPIRE1 SPP1 SPRED1 SPRY4 SPTB SPTLC3 SSTR2 STAMBPL1 STARD4 STC1 STEAP4 STK26 STK38L STOX2 SYBU SYK SYN3 SYNE2 SYP SYT11 TAP1 TAP2 TBC1D8B TBX2 TBX4 TBXAS1 TCHH TCHHL1 TCIM TENM1 TES TESK2 TFDP2 TFPI2 TGFBR3 THEMIS2 THPO THRB THSD7A TIMP3 TLCD5 TLL1 TLR2 TLR5 TMC1 TMCC2 TMCC3 TMEM140 TMEM47 TMEM81 TMOD1 TMOD3 TNFSF15 TNFSF9 TP53INP2 TPST1 TRANK1 TRDMT1 TRERF1 TRIB2 TRIM21 TRIM29 TRPM6 TSC22D3 TSC22D4 TSPAN12 TSPAN5 TSPAN6 TUFT1 TYRP1 UBE2E2 UNC79 UPK1A UPK2 UPK3B UPP1 USP46 VAV3 VEGFA VGLL1 VGLL3 VWDE VWF WASF3 WDR17 WLS WNT6 WSCD1 XAF1 XYLT1 YOD1 YPEL5 ZBTB18 ZBTB25 ZBTB38 ZBTB5 ZC2HC1C ZCCHC7 ZDHHC2 ZNF114 ZNF460 ZNF804A ZNF827 ZSCAN12 ZSWIM6

Column: 41419_2024_7011_MOESM5_ESM.xlsx-Deregulated_genes_EZH2i_colony-Unnamed_1
Genes (393): ABCA12 ABCA2 ABCA7 ABCC2 ABLIM3 ACKR3 ADCY5 ADGRB1 ADORA1 ADPRH AFAP1L2 AHNAK2 AIF1L ALOXE3 AMBP AMZ1 ANKRD18B ANO1 ANXA6 APOBEC3B ARHGAP33 ARHGDIG ARHGEF19 ARHGEF38 ARSG ASCL2 ASPHD1 ATG16L2 ATP6V0A4 ATP8A2 ATP8B3 ATRIP B3GALT5 B4GALNT4 BEGAIN BPHL BRI3BP BRIP1 C2orf81 C5 C6orf141 C9orf152 CA12 CACNA1D CACNG4 CALM2 CALML5 CAMK2B CAMK2N2 CAMKK1 CAPN13 CAPN9 CARD10 CARMIL2 CATSPERG CCDC159 CCDC78 CCM2L CCND1 CD8A CDC25C CDC45 CDCA7 CEACAM5 CELF5 CELSR2 CENPH CENPI CENPU CFAP119 CFAP263 CISH CITED4 CKMT1A CKMT1B CLEC3A CLIC3 CLMB CNTRL COL18A1 COL5A1 COL9A2 CORO1A CRAT CREB3L1 CREB3L4 CRIP2 CRISPLD2 CSPG5 CTXN1 CXCR4 CYSRT1 DCDC2 DEGS2 DERA DHRS2 DHRS4L2 DHTKD1 DIAPH3 DNASE1L2 DNMT3B DOC2A DOK1 DOK7 DSCAM DTL DUSP4 E2F7 EFCAB13 EFHD1 EGR3 ELAPOR1 ELFN2 ELOVL6 EMB EME1 EMP2 ENTPD2 ENTPD8 EPOR ESCO2 ESPN ESR1 ETNK2 FA2H FAAH2 FADS3 FAH FAM111B FAM161A FAM174B FAM43A FAT4 FBXL6 FGFRL1 FHOD1 FKBP5 GALE GALNT12 GASK1B GATA6 GGT1 GINS2 GLS2 GPD1L GPR39 GPR68 GRAMD2A GREB1 GRIK3 GSE1 H2AC11 H2AC13 H2AC8 H3C10 H4C9 HES4 HHAT HJURP HMMR HNMT HR HSF4 HSPB1 ICAM5 IGDCC3 INHBB IQGAP3 ITGA7 ITGB6 ITPR3 KCNMA1 KIF12 KIF20A KIFC2 KITLG KLF9 KLHDC7A KLRG2 KNTC1 KREMEN1 KREMEN2 KRT15 KRT19 KRT86 LEPR LFNG LGALS1 LIF LMCD1 LMNB1 LRG1 LRRC26 LRRC3 LRRC46 LRRC56 LTBP1 LTBP4 MAB21L4 MACC1 MAMDC4 MAP10 MAP3K6 MAP4K2 MAP6D1 MAPK11 MATK MB MCCC2 MCM6 MCUB MEGF6 MICAL2 MICALL2 MMP25 MPP2 MST1R MT-CO2 MT-ND5 MT2A MUC3A MUC5B MYB MYBL2 MYO15B NAALADL2 NANOS1 NAPRT NCAM2 NEK8 NET1 NEURL1B NEXMIF NHERF1 NKD2 NLN NME3 NRARP NRK NTN1 OBSCN OLFML3 PADI3 PAOX PAQR4 PCDHGC3 PCLAF PCSK4 PCSK6 PCYOX1L PDGFB PDZK1 PEX39 PGGHG PGLYRP2 PGM5 PHF19 PHLDB1 PIF1 PIMREG PIP5KL1 PITX1 PKMYT1 PLCH1 PLEK2 PLEKHG5 PLEKHH1 PLEKHN1 PLEKHS1 PLGRKT PLIN4 PLIN5 PLK2 PMP22 POF1B POGLUT3 PPM1J PPM1M PREX1 PRIM1 PROS1 PRR15L PRR7 PRRT4 PSRC1 PYCARD PYCR3 RAB26 RAB27B RAB40B RAC3 RAD18 RAD51AP1 RAD54L RAPGEFL1 RARA RASGRP1 RDM1 RECQL4 RET RHBDL1 RHBG RHOBTB3 RHPN1 RIBC2 RIPOR3 RMND1 ROGDI RRAS RRM2 SACK1A SACK1B SAPCD2 SCD5 SCUBE2 SEMA4G SEPTIN1 SEPTIN5 SERHL2 SETD9 SFXN2 SH3TC2 SIDT2 SLC16A6 SLC24A3 SLC25A30 SLC26A1 SLC26A2 SLC27A1 SLC27A3 SLC2A1 SLC2A4RG SLC35D4 SLC43A2 SMIM1 SMPDL3B SOX12 SPA17 SPAG4 SPOCD1 SRBD1 ST6GAL1 ST6GALNAC2 ST8SIA4 ST8SIA6 STMN3 STX1B SUCLG2 SULT1A1 SULT1A2 SULT2B1 SUSD2 SUSD3 SYT8 SYTL1 SYTL5 TENT5B TEP1 TFF3 THSD4 TIPE1 TLCD1 TM4SF1 TMCO6 TMEM229B TMEM256 TMEM44 TMSB4X TNFAIP8 TNFRSF10C TNS1 TNS2 TOP2A TP73 TPM2 TRIM36 TRIM7 TRIP13 TSKU TSPAN15 TSTD1 TTC39A TUBB3 TYMS UGT1A6 VAMP5 VGF WDR62 ZBTB7C ZG16B ZMIZ1 ZNF367 ZYG11A

Column: 41419_2024_7011_MOESM5_ESM.xlsx-Deregulated_genes_EZH2i_colony-Unnamed_3
Genes (326): ACSS1 ACTA2 ACVR1C ADAM22 ADGRG1 ADGRV1 ADORA1 AGMO AGR2 ALDOC ALOX5 ALPP APLP1 APOBEC3G AQP3 ARHGAP20 ASIC1 ATOH8 ATP8A1 BANK1 BARX2 BCAM BDNF C15orf62 C1R C1orf116 C1orf53 CA12 CALB1 CALCR CAPN14 CAPN8 CARD10 CARF CCDC102B CCDC106 CCDC121 CCDC85A CCDC92 CCND2 CDC42BPG CDH11 CELF2 CEMIP CGNL1 CHSY3 CIITA CITED1 CITED4 CLEC7A CLU CMPK2 CNTN1 COBLL1 COL1A2 COL3A1 COL4A5 CORO2B CPE CRISPLD1 CX3CL1 CXCL10 CXCR4 CXXC4 CYFIP2 CYP2J2 CYTIP DAPK1 DCAKD DDIT4 DDIT4L DHFR2 DMD DMTN DNM3 DPF3 DPYSL2 DPYSL3 DYNC1I1 E2F2 EBI3 EEFSEC EFEMP1 EFEMP2 EFNB3 EGLN3 ELAPOR2 ELFN2 ENPP5 EPB41L4A ERG ESM1 ETNPPL FAM110B FAM78A FAXC FBXO2 FBXO4 FBXO43 FEZF1 FGFBP1 FGFR4 FHDC1 FHL1 FILIP1L FOXA2 FOXP2 FRMD3 GADD45G GALNT13 GAREM1 GBP4 GCHFR GFAP GGT7 GNAO1 GNG7 GPR37 GRB14 GRIK4 GRM1 GUCY1A2 HHIP HID1 HLA-DMA HLA-DMB HLA-DPA1 HLA-DRA HOOK1 HPGD HSD11B1L HSD17B7 HTRA1 ICAM4 IL11 ITGB8 JAZF1 JUP KBTBD3 KCNJ16 KCNMB4 KHDRBS3 KRT7 KRT81 LAT2 LGALS12 LGR5 LGR6 LGSN LIPG LMO2 LMTK3 LOXL4 LRRIQ3 LRRK2 LTB LYPD1 LYPD6B LYZ MAML3 MAP2 MBNL3 MDFI MFAP2 MGP MMAB MMP1 MMP3 MPP2 MPP7 MPZL2 MSI2 MUC1 MVK MXRA8 MYO1D MYRF NADK2 NDNF NDRG2 NELL2 NEURL1B NICN1 NLGN1 NMU NNMT NUDT17 NUDT18 NUDT8 NUP210 OAS1 OASL OLFML2B OLFML3 ONECUT2 OSR2 P2RX6 PAQR8 PARM1 PBX1 PCDH18 PCDH9 PDE1A PDE4B PDE4D PDE7B PDE8B PDGFD PHACTR1 PLAAT4 PLEKHG4 PLXDC2 PNLIP PNLIPRP3 PPFIA4 PPFIBP2 PPL PRICKLE1 PRKAR2B PRSS16 PRSS35 PTGES PTGFRN PTGS2 PTHLH PTK7 PTN PTPRU PYROXD2 RAB17 RAC3 RAG1 RANBP3L RARB RASSF4 RCAN2 RCSD1 RERG RFX3 RGCC RGS14 RHOJ RHOU RNF144A RNF182 RORB RPH3AL RPS6KA2 RSPO3 RTN1 RTN4RL2 RTP4 RUNDC3B SCARA3 SCD SCN3A SCN9A SCNN1A SDC2 SDK1 SEL1L3 SELENOP SERPINA1 SERPINE2 SESN3 SGPP2 SH3BGRL2 SH3RF3 SLC40A1 SLC44A3 SLC4A11 SLC6A12 SLCO4A1 SLCO4C1 SLPI SMAD6 SNCAIP SNTB1 SNTG2 SNX10 SOCS1 SOCS3 SORBS2 SOX4 SPDEF SPINK4 SPNS2 SPOCK3 SPRY1 SSBP2 ST6GAL1 SUCNR1 SYT12 TC2N TCAF2 TCEA3 TFPI2 TGFB3 TIPE1 TM7SF2 TMEM150C TMEM59L TMEM71 TMOD2 TMT1A TNC TNS4 TSC22D3 TSTD1 TUB VSIR VWA1 WFDC2 WNT2B ZBED2 ZBTB42 ZFAND4 ZFPM2 ZNF358 ZNF385B ZNF467 ZNF512B ZNF773 ZNF784 ZPLD1 ZSWIM5

Column: 41419_2024_7011_MOESM5_ESM.xlsx-Deregulated_genes_EZH2i_colony-Unnamed_4
Genes (49): ABCC9 ADAMTS9 ADGRF4 ANGPTL4 B3GALT5 BEST1 C9orf43 CASKIN1 CCDC30 CCL3 CLCN5 COL20A1 CORO1A CTSS CYP1A1 FN3K FTL GCKR GPNMB HKDC1 HSPA6 IL1A IL1B IL1RN IL24 IL6R IL7R KCNJ15 LAMA2 LRP1B NAMPT PI3 PLA2G4C PLIN2 PSG1 PTPRR SCG5 SERPINB2 SLC37A2 SLC47A1 SLC5A10 SNX32 SP140 SUN3 TMEM86B TNIP3 TSACC UNC13A ZNF23

Column: 41419_2024_7011_MOESM5_ESM.xlsx-Deregulated_genes_EZH2i_colony-Unnamed_6
Genes (1202): A2M A4GALT ABAT ABCA1 ABCA10 ABCA9 ABCB1 ABCC4 ABCG1 ABHD15 ABHD17C ABHD4 ABHD8 ACKR3 ACO1 ACOXL ACSL4 ACTC1 ADA ADAM22 ADAMTS1 ADAMTS6 ADAMTSL3 ADAMTSL5 ADARB1 ADAT3 ADCK1 ADCY7 ADCY9 ADD3 ADGRA3 ADGRB2 ADGRD1 ADM ADM2 AFF1 AFF3 AGAP3 AIFM2 AKAP6 AKR1B10 AKR1B15 AKR1C1 AKR1C2 AKR1C3 AKR1E2 AKT3 ALDH5A1 ALOX5 ALPK2 AMIGO2 AMOT AMPD2 ANKRD10 ANKS1B ANKS6 ANO3 ANOS1 ANTXR1 AOC1 AP5B1 APOE APOL1 AQP1 AQP6 ARAP3 ARG2 ARHGAP21 ARHGAP28 ARHGAP31 ARHGAP42 ARHGAP6 ARHGEF10L ARHGEF25 ARHGEF40 ARMCX3 ARNT2 ARRDC2 ASAP2 ASPHD2 ASPNAT ASTN2 ATAD3C ATF4 ATOH8 ATP11C ATP1A4 ATP8B2 AURKC AUTS2 AVEN AVPI1 AXIN2 AZGP1 B3GLCT B4GALNT1 B4GALNT4 BACE1 BAMBI BASP1 BBS12 BCL2L11 BCL2L13 BCL6 BCO2 BCORL1 BDH1 BDNF BEND6 BEST1 BEX3 BHLHA15 BHLHE40 BHLHE41 BICD1 BICDL1 BIRC3 BMAL1 BMERB1 BMF BORCS6 BPGM BRD2 BRD4 BRDT BTN2A1 C11orf86 C14orf132 C1QTNF1 C1R C1S C1orf226 C1orf56 C2CD4A C2CD4D C8G C8orf58 CA11 CA8 CAB39L CACNA1E CACNA1H CACNA2D1 CACNB1 CACNB2 CACTIN CADM4 CALB1 CALB2 CALCA CALD1 CALHM2 CAPN14 CAPN6 CARD6 CARHSP1 CASKIN1 CASQ1 CASS4 CBS CCDC136 CCDC160 CCDC71L CCDC85A CCDC92 CCL2 CCL26 CCN2 CCNA1 CCNO CCNP CCNY CD109 CD14 CD274 CD34 CD36 CD40 CDC14B CDH2 CDIP1 CDK14 CDK18 CDK5R1 CDKN1A CDKN2B CDON CEACAM1 CEACAM5 CEACAM6 CEBPD CEMIP CENPV CEP19 CEP85L CES1 CFB CFH CFHR3 CFI CGA CHAC1 CHI3L2 CHRD CHST15 CHST2 CIC CKB CLCF1 CLDN11 CLDN9 CLIC6 CLIP2 CLSTN2 CMBL CMYA5 CNTN3 CNTNAP3 CNTNAP4 COBLL1 COL12A1 COL14A1 COL1A1 COL24A1 COL27A1 COL4A1 COL4A2 COL4A3 COL4A4 COL6A1 COL7A1 COL8A1 COL9A3 CP CPEB2 CPNE2 CPNE4 CRACD CREB5 CREM CRISPLD1 CSF1 CSF1R CSGALNACT2 CSMD1 CSRNP1 CSRP2 CST3 CT55 CTNNAL1 CTSF CTSH CTSS CXCL8 CXCR5 CYP24A1 CYP26B1 CYP39A1 CYP3A5 CYP4X1 CYSTM1 DAGLA DAPK2 DBN1 DBNDD1 DBP DDR2 DDX60L DENND3 DEPP1 DHRS7 DIP2C DIPK1A DIPK1B DIRAS1 DISP1 DKK3 DMTN DNAH17 DNAJC18 DNER DNMBP DPY19L1 DPYD DPYSL2 DRAM1 DRC10 DSE DTNA DTX3 DTX3L DYSF DZIP3 E2F5 EBF4 ECE1 EDIL3 EDNRB EEF1A2 EFCAB5 EFNB2 EGFL7 EGLN3 EGR1 EHD3 EID2 EID3 EIF5A2 ELAVL2 ELL2 EML1 EML5 EML6 ENPP1 ENTREP1 EOGT EPB41L3 EPB41L4A EPDR1 EPHB1 EPHB2 EPHX4 EPOR EPS8 ERBB4 EREG ETNPPL ETV6 EVA1A EVA1B EXT1 EYA4 EYS F7 FADS1 FADS3 FAM107B FAM110B FAM117A FAM131B FAM171A1 FAM222A FAM89A FAXDC2 FBLIM1 FBN1 FBXL7 FBXO2 FBXO24 FBXO27 FBXO41 FBXO44 FBXO6 FCGBP FERMT1 FGB FGF12 FGG FHL2 FHL3 FILIP1L FMOD FN1 FOLH1 FOS FOXD2 FOXD4 FOXN3 FOXP2 FRAT1 FRMD3 FRMD5 FSTL4 FTH1 FURIN FUT4 FXR2 FYB1 FYN FZD5 FZD7 G0S2 GAB2 GABBR1 GADD45B GADD45G GALNT2 GARIN5A GAS7 GBP1 GBP2 GBP4 GCLM GCNA GCOM1 GDF11 GEM GFI1 GIMAP2 GKAP1 GLIS2 GLP2R GLRX GLS GLYATL2 GMPR GNA14 GNAI1 GNAL GNAO1 GNB5 GNE GOLGA8A GOLGA8B GPER1 GPLD1 GPR176 GPR37 GPR87 GPRC5C GPRIN1 GPX2 GRAMD1A GRAMD1B GRAMD2B GRB10 GRB14 GREB1L GSPT1 GTF2IRD2 GUCY1A1 GUCY1A2 HAPLN3 HBEGF HCAR2 HDAC9 HDGFL3 HECW1 HEG1 HELZ2 HERC3 HERC5 HERC6 HES7 HEY1 HEY2 HGD HGSNAT HHAT HHIPL2 HIC1 HIF1A HIPK2 HIVEP2 HLA-A HLA-B HLA-C HLA-DQB1 HLX HMCN1 HMOX1 HNF4G HOMER3 HOXC8 HPGD HPX HS3ST1 HS3ST3B1 HSD17B11 HSD17B14 HSPA12A HSPA2 HSPB8 HSPBAP1 HTR3C HUNK HYCC1 ICAM1 ID1 ID2 IER3 IER5 IFI16 IFI35 IFITM3 IGF2BP2 IGFBP5 IGSF1 IGSF10 IKZF3 IL11 IL17REL IL6 INPP5J INSR IQCJ-SCHIP1 IQGAP2 IQSEC2 IRAG1 IRF1 IRF2BP1 IRF2BPL IRS2 ISLR ITGA1 ITGA10 ITGA2 ITGA5 ITGB8 ITGBL1 ITM2C ITPKB JADE2 JAG1 JAG2 JAKMIP3 JAM2 JCAD KCNAB2 KCNB2 KCND2 KCNE4 KCNH2 KCNJ13 KCNJ16 KCNJ2 KCNK2 KCNK3 KCNK5 KCNS3 KEAP1 KHDRBS3 KIAA0319 KIAA1614 KIF13A KIF3C KIF5A KIRREL1 KLC2 KLF15 KLHDC7B KLHDC8B KLHL21 KLHL22 KLHL23 KLHL29 KLRG1 KRT3 LAMB3 LAMC1 LAMP3 LARP6 LBH LGR6 LHFPL2 LIFR LNX1 LONRF1 LOXL2 LOXL4 LPAR1 LRFN1 LRFN3 LRMDA LRP10 LRP12 LRP2 LRRC20 LRRC37A3 LRRC37B LRRC61 LRRC8C LRRK2 LSMEM1 LUM LURAP1L MAB21L3 MACIR MAFF MAFG MAFK MAGEC2 MAGIX MALT1 MAN1A1 MAOA MAP1B MAP3K10 MAP3K11 MAP3K21 MAP4K4 MAP7D2 MAPK8IP1 MAPK8IP2 MAPRE2 MARCHF8 MARCHF9 MARK1 MAST4 MAT1A MCAM MCC MCOLN2 MCTP2 MDFIC ME1 MED10 MED12L MEGF9 MELTF METRN MFGE8 MGAM MGAT5B MGP MICA MICAL1 MID2 MMD MMP13 MMP16 MMP24 MOSPD1 MOXD1 MPP1 MRPS24 MRPS6 MSC MSN MSRB3 MT-ND1 MT-ND2 MTMR2 MTSS1 MTUS1 MTUS2 MUC1 MUC13 MUC20 MUCL1 MVP MXI1 MYADM MYH15 MYL9 MYLK MYPN MYT1L N4BP2L1 NADK2 NAV2 NAV3 NDRG2 NDRG4 NEFM NEGR1 NEIL1 NETO2 NEXN NFASC NFATC4 NFIC NFKBIA NHS NIPA1 NKX1-2 NKX3-1 NLGN2 NLRC5 NLRP1 NLRP2 NLRP7 NMNAT2 NMT2 NNMT NNT NOS1AP NOVA1 NPAS1 NPC1L1 NPIPB6 NPNT NPY1R NR1D1 NR1D2 NR4A1 NR4A2 NR4A3 NRCAM NRF1 NRGN NTS NUAK1 NUDT14 NUDT6 NUMBL NUPR1 NXPE2 NXPE4 NYAP1 OGDHL OGFR OLFM2 OLFM4 OPTN ORAI2 ORAI3 OSGIN1 OSGIN2 OSMR OTUD1 P3H1 P3H2 PAGE1 PAIP2B PALLD PALM3 PAM PANX2 PAPSS2 PAQR6 PARM1 PARP10 PARP14 PARP4 PARP9 PBX3 PCDH1 PCDH17 PCDH7 PCSK1N PCTP PDE1A PDE1C PDE4A PDE4DIP PDE7B PDE8A PDGFRL PDK3 PEG3 PELI2 PELI3 PER1 PER2 PER3 PGAP6 PGBD5 PGF PGGHG PGM2L1 PHF11 PHF13 PHGDH PHLDA1 PHLDB1 PHLDB2 PHYHIPL PI3 PIM1 PIM3 PIP4P2 PIP5K1B PITPNC1 PIWIL4 PKD2 PKM PKN1 PLA2G2F PLA2G4A PLAC1 PLAG1 PLCB1 PLCL2 PLCXD3 PLD6 PLEKHA5 PLEKHF1 PLEKHG2 PLEKHG4 PLEKHH2 PLEKHM2 PLEKHM3 PLEKHS1 PLOD2 PLPP1 PLPP3 PLSCR4 PLXDC2 PLXNA2 PMAIP1 PMP22 PNLIPRP3 POU6F1 PPARA PPARGC1A PPP1R15A PPP1R26 PPP1R36 PPP1R3F PPP2R2B PRDM1 PRDM11 PRG4 PRICKLE3 PRKAA2 PRKACB PRKAR2B PRKCE PRKD3 PRKG1 PRPS2 PRR15 PRRG4 PRRT3 PRSS12 PRSS35 PSMB8 PTCHD4 PTGER3 PTGR1 PTGS2 PTP4A1 PTPN13 PTPRE PTPRM PTPRR PTPRZ1 PTS PXYLP1 QPCT QRICH2 RAB17 RAB27A RAB30 RAB3B RAB3IL1 RAB6B RAET1G RALGAPA2 RAMP1 RANBP3L RAPGEF4 RARB RASGEF1B RASGRP3 RASL11A RASSF3 RASSF5 RASSF8 RAVER2 RCBTB2 RCN1 RDH16 RELB RELN REPS2 RERG RFX1 RGS12 RGS2 RGS4 RGS5 RHOJ RILPL2 RMDN2 RNF130 RNF150 RNF180 RNF2 RNF217 RNF24 ROBO3 RORA RRAGD RRAS2 RTN4R RUNX2 RXYLT1 SAA1 SACK1A SACK1F SALL4 SAMD11 SAMD5 SBK1 SCCPDH SCGB1D2 SCGB2A2 SCN8A SDC3 SDCBP2 SDK1 SDR16C5 SEC14L2 SECTM1 SEL1L3 SELE SELENOM SEMA4D SEMA4F SEMA5A SEMA6B SEMA6C SERPINA1 SERPINA5 SERPINB1 SERPINB5 SERPINB7 SERPINB8 SERPINE1 SERPINE2 SERTAD4 SESN2 SESN3 SESTD1 SETBP1 SETD1A SFTPA2 SGCB SGK1 SH2B3 SH3BGRL SH3BGRL2 SH3GL3 SH3KBP1 SHFL SHOX2 SHROOM1 SHROOM2 SIGIRR SIGLEC5 SIK1 SIK2 SIMC1 SIPA1L2 SIX4 SLAIN1 SLAMF7 SLC12A4 SLC12A5 SLC12A6 SLC16A1 SLC25A4 SLC27A2 SLC2A13 SLC2A6 SLC38A2 SLC38A4 SLC39A8 SLC46A1 SLC49A4 SLC4A8 SLC52A3 SLC5A3 SLC5A4 SLC66A1 SLC6A11 SLC6A12 SLC6A13 SLC6A16 SLC6A6 SLC7A1 SLC7A11 SLC7A2 SLC7A7 SLC9B2 SLCO3A1 SLCO4A1 SLFN11 SMAD7 SMARCD3 SMOX SMURF1 SMYD3 SNAI1 SNAI2 SNAP25 SNCA SNN SNPH SNTA1 SNTB2 SNX10 SNX25 SNX9 SOAT1 SOCS3 SOD2 SORBS3 SOWAHB SOWAHC SOX12 SOX5 SOX9 SPEG SPINDOC SPMIP4 SPP1 SPRED1 SPSB2 SPTB SPTBN4 SQSTM1 SRC SRF SRGN SRPX SRPX2 SRXN1 SSTR2 ST3GAL6 ST6GAL1 ST6GALNAC3 ST6GALNAC5 ST6GALNAC6 ST8SIA1 STAC STAMBPL1 STAT5B STC1 STEAP1 STEAP4 STK17A STK26 STK39 STMN3 STRA6 SUCNR1 SUPT3H SUSD1 SUSD4 SVIL SYK SYNGR3 SYNJ2 SYT12 SYT13 SYT4 TAP1 TAP2 TARS3 TAS1R3 TBC1D1 TBC1D17 TBC1D4 TBCEL TBKBP1 TBL1X TBX19 TBX20 TBX3 TCEAL3 TCEAL9 TCFL5 TDRD7 TEAD2 TECPR2 TEF TENM3 TESK1 TEX9 TFE3 TFPI2 TG TGFB1 THBD THNSL2 THRA THSD1 TIGD5 TIMP1 TIMP3 TIPARP TJAP1 TLE4 TLL1 TLN2 TLNRD1 TLR4 TLR7 TMC4 TMEM140 TMEM176A TMEM176B TMEM200C TMEM217 TMEM38A TMEM45A TMEM47 TMOD1 TMTC1 TMUB1 TMX4 TNC TNFRSF11B TNFRSF14 TNFSF9 TNS4 TNXB TOX3 TP53INP1 TPBG TPST1 TRAF1 TRDN TRERF1 TRIM31 TRIM58 TRIO TRPC1 TRPM6 TSC22D3 TSC22D4 TSHZ2 TSKU TSPAN12 TSPAN33 TSPAN8 TSPYL5 TSSK6 TTC28 TTLL7 TUBB3 TUSC1 TUSC3 TYRP1 UBA7 UBASH3B UBTD1 UCHL1 UGDH UGT1A7 UGT3A1 UNC79 UNKL USP32 VAMP1 VASP VEGFA VEGFC VGLL3 VOPP1 VSIR VWA1 WASF3 WDR72 WFIKKN1 WNT2B WNT4 WNT9A WSB2 WTIP XYLT1 YPEL5 ZBTB18 ZBTB38 ZBTB46 ZBTB47 ZC3H12C ZCCHC24 ZCCHC3 ZCCHC7 ZDBF2 ZDHHC2 ZDHHC8 ZFAND4 ZFP41 ZFP82 ZFPM1 ZFYVE28 ZIC2 ZIC5 ZNF114 ZNF177 ZNF219 ZNF239 ZNF280C ZNF329 ZNF354C ZNF358 ZNF444 ZNF460 ZNF462 ZNF48 ZNF496 ZNF513 ZNF516 ZNF518B ZNF607 ZNF628 ZNF641 ZNF670 ZNF672 ZNF747 ZNF775 ZNF787 ZNF862 ZNF879 ZSWIM5 ZSWIM6 ZXDA

Column: 41419_2024_7011_MOESM5_ESM.xlsx-Deregulated_genes_EZH2i_colony-Unnamed_7
Genes (883): A2ML1 AASDH ABCA12 ABCC11 ABCC6 ABHD11 ABHD14B ABHD3 ACKR2 ACOT4 ACOT7 ACSF2 ACSS1 ADAM19 ADAMTS17 ADAMTSL4 ADAT2 ADGRL2 ADIRF ADORA1 ADORA2B ADSL ADSS2 AFG1L ALDH1A3 ALDH2 ALDH4A1 ALG10 ALG10B ALG6 ALPK3 AMOTL1 ANAPC5 ANK3 ANKRD13A ANLN ANO1 ANXA1 ANXA3 ANXA6 AP1S3 ARHGAP10 ARHGAP11A ARHGAP11B ARHGAP27 ARHGAP40 ARHGAP8 ARHGDIB ARHGEF38 ARHGEF39 ARHGEF4 ARHGEF9 ARSJ ASF1B ASL ASPM ATAD2 ATAD5 ATF6B ATP13A2 ATP13A4 ATP13A5 ATP2B4 ATP2C2 ATP6V1B1 AUNIP AURKA AURKB AXL B3GALNT1 B3GNT3 BARD1 BCAM BCKDHB BIRC5 BLM BLNK BMP7 BNIPL BOLA3 BOP1 BPHL BRCA1 BRCA2 BRI3BP BRINP3 BUB1 BUB1B C18orf54 C1orf74 C2orf72 C4orf33 C4orf46 C5orf34 C5orf63 C9orf152 CA12 CACNA1D CAMK2G CAMKK1 CAPN13 CARD9 CCDC125 CCDC138 CCDC150 CCDC159 CCDC167 CCDC3 CCDC34 CCDC57 CCDC61 CCDC77 CCDC88B CCDC9B CCL22 CCNA2 CCNB1 CCNB2 CCND1 CCNF CCSAP CD101 CD82 CDC20 CDC45 CDC6 CDCA2 CDCA5 CDCA7L CDCA8 CDK1 CDK5RAP3 CDKL1 CDKN2C CDKN3 CELSR1 CENPA CENPE CENPF CENPH CENPI CENPK CENPM CENPQ CENPU CENPW CEP135 CEP15 CEP152 CEP192 CEP41 CEP44 CEP55 CEP72 CEP78 CEP83 CETN2 CETN3 CFAP68 CHAC2 CHAF1A CHAF1B CHEK1 CHEK2 CHML CHTF18 CISH CIT CKAP2 CKAP2L CLEC2D CLHC1 CLIC3 CNPY4 COL16A1 COL18A1 COL5A2 COMMD7 COMTD1 COPG2 CORO1A CPA4 CPM CPNE8 CPS1 CRABP2 CRACR2B CRAT CREB3L4 CRIP2 CRYBG2 CSAD CSE1L CST1 CTDSPL CTNNBIP1 CTPS2 CX3CL1 CXADR CXCL14 CXXC5 CYB5R5 CYP1A1 CYP1A2 CYP2J2 CYP4B1 CZIB DAPP1 DARS2 DBF4B DCAF16 DCPS DCTN3 DDI2 DDIAS DEPDC1 DGCR6 DGKH DGLUCY DHODH DHRS1 DHRS2 DHTKD1 DIAPH3 DIO1 DLG2 DLGAP5 DLX3 DNA2 DNAAF10 DNAAF9 DNAH11 DPCD DPH6 DROSHA DSC2 DSCC1 DSG2 DTD1 DTL DUSP4 DYNC2H1 DYNC2LI1 ECHDC1 ECI2 ECM1 ECT2 EDN1 EDN2 EEA1 EEF2K EFCAB11 EFEMP1 EFHD1 EIPR1 ELOVL3 ELOVL5 ELOVL6 ELP4 EME1 EMP1 EMP2 ENC1 ENDOU ENOSF1 ENOX1 EPB41L4B EPHB6 EPHX2 ERBB2 ERCC4 ERCC6L ERI2 ERP27 ESCO2 ESPL1 ESPN ESRP1 ETFRF1 EVL EXOSC8 EXPH5 FA2H FAAP24 FAH FAM111A FAM111B FAM114A2 FAM174B FAM234B FANCB FANCD2 FANCI FANCL FANCM FAR2 FERRY3 FGFR2 FHDC1 FHIT FHOD1 FIGNL1 FKBP14 FLNC FMN1 FOXM1 FSIP2 FSTL3 FUT9 GALNT18 GASK1B GATA6 GCA GCFC2 GCHFR GCNT1 GDF15 GDPD3 GEN1 GGCT GGT1 GGT5 GGT6 GINS1 GJA5 GK5 GLDC GLUD2 GM2A GOLGA7B GPATCH11 GPHN GPR135 GPRASP2 GPT2 GRAMD1C GRAMD2A GRHL1 GSTA4 GSTCD GSTM3 GTF2H3 GTPBP10 GTSE1 H2AC11 H2BC15 H3C10 HAUS5 HAUS8 HCAR1 HELLS HEMK1 HEXIM1 HILPDA HJURP HK2 HLTF HMGB2 HMGN3 HPDL HPF1 HR HROB HSPA4L HSPB1 HSPB7 HSPD1 HSPE1 ICOSLG IDH2 IDNK IFI27L1 IFIT2 IFT172 IFT56 IGFBP4 IL12A IL17RE INHBB INPP5D INTU IQGAP3 ITPR3 IVD IVL IYD KATNB1 KAZN KBTBD3 KBTBD6 KCTD20 KDM4C KIAA1328 KIF11 KIF15 KIF18B KIF20A KIF20B KIF22 KIF24 KIF26A KIF2C KIF4A KIFC1 KITLG KLF6 KLF9 KLRG2 KNL1 KNTC1 KRT13 KRT15 KRT18 KRT19 KRT23 KRT4 KRT81 KRT9 KYAT1 L1CAM L3MBTL3 LAMA3 LAMB1 LDHD LGR4 LHFPL6 LIAS LIMK2 LIN54 LIN9 LIPG LIPT1 LMBRD2 LMNB1 LNPK LRP8 LRR1 LRRC26 LRRC31 LRRC40 LRRC58 LRRC75B LSM2 LSM3 LTBP1 LY6D LYPD6 LYRM7 LYRM9 MAB21L4 MACC1 MACROH2A1 MAD2L1 MAFB MAGED1 MAK16 MAL MAN1C1 MANEA MAP1LC3A MAPK4 MAPKAPK3 MATCAP1 MB21D2 MBLAC2 MCEE MCM10 MCM2 MCM4 MCM5 MCM6 MCUB MEIS1 MELK MEST METTL8 MEX3A MFSD2A MICAL2 MIMS2 MISO1 MKI67 MKS1 MLKL MLPH MMEL1 MMS22L MNMIP1 MOK MORN2 MPHOSPH6 MROH6 MRPL1 MRPL50 MRPS25 MSH2 MST1R MSX2 MTBP MTERF2 MTR MTSS2 MUC16 MYBL2 MYC MYCBP MYLK3 MYO5C MYO7A MYORG N4BP3 NAAA NABP1 NAE1 NANOS1 NAPRT NBEAL2 NCALD NCAPG NCAPG2 NCAPH NCCRP1 NDC80 NDUFV1 NEBL NEK2 NEMP1 NET1 NFYB NHLRC3 NIPAL1 NIPSNAP3A NLN NMD3 NMRAL1 NOC3L NOSTRIN NPR3 NR2C1 NRK NSL1 NSMCE1 NUBPL NUDT1 NUDT12 NUDT15 NUDT8 NUF2 NUP205 NUSAP1 NVL NXPH4 ODF2 ODF2L OIP5 OLR1 OPA1 ORC6 OSBPL5 OSGEPL1 OTOR OTUB2 OTUD6B P2RY2 P2RY6 PADI2 PALMD PAPLN PAQR7 PARP2 PARPBP PAXX PBK PBX1 PCBD2 PCYOX1L PDCD4 PDE4B PDGFB PDSS1 PECR PEG10 PFAS PGAP1 PGAP2 PGAP3 PGM5 PHACTR1 PHIP PIBF1 PITPNM3 PITX1 PKHD1 PKMYT1 PKP1 PLAT PLAU PLCB3 PLCD1 PLCE1 PLCH1 PLEKHA2 PLEKHG7 PLEKHH1 PLK1 PLK4 PLP2 PLXNB1 PNPO POC1A POF1B POFUT3 POGLUT3 POLA1 POLA2 POLD3 POLH POLQ POLR3G POP1 PPFIA3 PPIP5K2 PPOX PPP1R3B PPP2R3A PRAG1 PRC1 PREX1 PRIM2 PRODH PRORP PRR15L PRSS27 PSG4 PTRH1 PTTG1 PUS7 PUS7L PXDN PXMP4 QPRT RAB11FIP1 RAB27B RACGAP1 RAD18 RAD51 RAD51AP1 RAD51C RAD54L RALB RASA3 RASAL1 RBFA RBKS RBM43 RBMXL1 RCCD1 RDH13 REEP4 REEP6 RFC2 RFC3 RFC4 RFC5 RGS10 RHNO1 RHOB RIPOR3 RMDN1 RMI2 RNASEH2A RNASEL RNF128 RNF222 RNGTT ROBO1 RPA1 RPA2 RPGRIP1L RRM1 RRM2 RTKN2 RWDD2A S100A14 S100A16 S100A8 S100A9 SACK1D SAPCD2 SASS6 SAXO6 SCAI SCAPER SCARA3 SCEL SCFD2 SCIN SCLT1 SDSL SELENBP1 SEMA3E SEMA3F SEMA4G SEMA7A SEPTIN6 SEPTIN8 SERHL2 SETD4 SFXN2 SGK2 SGO1 SGO2 SH3RF2 SH3TC2 SHCBP1 SKA2 SKA3 SKP2 SLC15A1 SLC16A10 SLC16A5 SLC16A9 SLC18B1 SLC19A3 SLC22A5 SLC25A15 SLC25A16 SLC25A30 SLC27A5 SLC2A12 SLC35D4 SLC39A10 SLC40A1 SLC44A5 SLC49A3 SLC4A7 SLC5A8 SLC67A1 SLC6A4 SLC9A2 SLF1 SMC2 SMC4 SMIM5 SNCG SNRPF SOD3 SPAG5 SPC24 SPINK8 SPNS2 SPTLC2 SPTLC3 SRBD1 SRPK1 ST3GAL1 STAC2 STAP2 STIL STMN1 STOM SULT1A1 SULT1A2 SUSD2 SUV39H1 SUV39H2 SYT15 SYT8 TAF1 TAF15 TAF4B TAF9B TANGO6 TATDN3 TBC1D7 TCF7L2 TCHHL1 TDRD1 TEDC1 TENT5B TFAP2B TFB1M TGFB3 TGM1 TH THEM4 THOP1 THSD4 TIAM1 TICRR TIGD1 TIMM21 TIMM8B TK1 TM4SF1 TMEM123 TMEM128 TMEM144 TMEM154 TMEM175 TMEM181 TMEM209 TMEM229B TMEM237 TMEM254 TMEM40 TMEM63C TMEM79 TMEM86A TMPO TMSB10 TNFAIP2 TNS1 TOP2A TPM1 TPX2 TRAF5 TRAIP TRAP1 TRIM2 TRIM25 TRIM59 TRIP13 TROAP TRPM4 TRPV6 TSEN2 TSPAN9 TTC5 TTF2 TTK TUBGCP5 TXNIP TYMS UACA UBE2C UBXN11 UFL1 ULBP3 UNC5B UPK3B USP13 USP18 VEPH1 VIM VRK1 VSIG8 VTCN1 WDHD1 WDPCP WDR35 WDR62 WDR76 WIPF1 WNT6 XRCC2 XRCC3 XYLB YEATS4 YIF1B ZC2HC1A ZFP69B ZGRF1 ZMIZ1 ZNF138 ZNF185 ZNF300 ZNF367 ZNF519 ZNF551 ZNF589 ZNF595 ZNF608 ZNF678 ZNF682 ZNF684 ZNF695 ZNF736 ZNF750 ZNF789 ZNF93 ZRANB3 ZWINT
